Paper: PMC12277791
Source: Rummagene, which extracts columns of genes from supplementary tables. Genes are given as human symbols even where the study used another organism, and not in the table's order.

Column: mmc3.xlsx-DEGs_CoCulture_vs_CM-gene
Genes (154): IDI1, FADS2, ELMOD1, CYCS, LPIN1, FLVCR1, FDPS, MEIS3, COTL1, SCAMP3, CD74, RAB33A, MSMO1, POLR2I, IFIT1, TIMM17A, ACSS2, ERG28, EPC1, H3C11, ELOVL6, DHCR7, PGD, PIK3R3, ACSL3, HES1, CETN2, UFC1, NUCLEOLIN, PNPLA3, DHCR24, MT-ND4L, ID1, MPV17L2, SV2A, TMEM97, PTN, RPS3, KIF1A, NRDC, ZFP28, FDFT1, SARAF, NEFL, SCARB1, NDUFB1, NOTCH3, GPR85, PLA2G3, ID3, NDUFA3, ATF4, LGALS3BP, HSD17B12, JAKMIP2, LRRC58, ACLY, MAP1B, SCD, TSPO, SELENOS, VASH2, LSS, RPLP1, BOC, ACAT2, SMAD2, POR, GCAT, MVD, MT-ATP8, CCNG1, TRAPPC6A, PABPC1, NEU1, ODC1, RPLP0, USP11, PRPSAP2, MYC, SPAG7, EIF3A, CCDC102B, MVK, LRRC17, LAMA5, NSDHL, SQLE, ACYP2, PPDPF, MRC2, TP53INP2, APLP2, INSIG1, HES6, SC5D, PDGFRA, NEFM, FASN, TAF1D, PANK1, KLHDC8A, SLC2A6, SNCG, C2orf80, GRM1, NEUROG3, TM7SF2, PANK3, RPL4, SELENOP, FADS1, CDHR1, STMN2, CYB5B, SERBP1, HMGCR, DPYD, IFI16, SHISA4, ELOVL5, MCL1, FABP3, SELENOW, RPL28, RAB11FIP5, TPT1, GDE1, ATOH8, PPM1K, ZNF584, PSRC1, STARD4, CIITA, HABP4, EEF2, GBE1, RGS2, PCYT2, LDLR, HBEGF, PGRMC1, HMGCS1, TMED5, LENG1, RPL41, A2M, MMAB, STXBP1, NRTN, PRDX1, ONECUT2, ACSL4, GSE1

Column: mmc3.xlsx-DEGs_CoCulture_vs_GBO-gene
Genes (356): PIAS2, LPIN1, DPYD, NME3, TSPO, LENG1, RPS24, PHGDH, VASH2, SEMA3A, LRP4, P4HTM, MEGF8, MVK, DNM3, MGMT, SCN3A, DDA1, PGGHG, THBS3, COL4A1, PSRC1, NNMT, SLC1A3, RGS2, SMAD1, ABCA8, SNRNP25, DPF3, ERG28, NPEPL1, MCAM, LRSAM1, SOCS3, LRRC17, NDUFAF7, STX8, GAP43, ELMOD1, SERPINI1, TRERF1, SLC35E4, CYB5B, PRDX1, CDHR1, ELOVL5, LZTS1, MVD, GCAT, SSBP2, FYN, NONO, EPHA3, UFC1, SPEG, LAMB2, PDHB, MCC, TMEM97, RPS11, ACLY, TMEM60, MT-ND4, EXOSC8, LGALS3BP, FADS2, SP110, MT-ND2, ATP6V0B, HMGCR, FLVCR1, ZBTB20, ATP6V1F, WDR41, MMAB, DHCR7, SHISA4, RDH11, FTL, GPX3, GPX4, ACBD7, ACBD6, PRKN, SNRPB2, SELENOP, MARK3, DCLK1, NEFM, HOPX, GLIS3, THSD7A, MSI2, STMN3, PTN, TNFRSF14, MAPKAP1, GRIK4, DDAH1, MRC2, RPLP1, C1orf54, OXNAD1, DOK1, DHCR24, HLA-DRA, DPP6, LSS, RPS9, HLA-A, TMEM161A, FREM2, LDLR, MT-ATP6, TM7SF2, DLAT, EXOC3, MBD5, LAMA5, SOX9, ECH1, CA12, OXR1, PLEC, COL4A2, ERP29, MVP, ATOH8, TECPR1, MAPK10, SLC4A3, FASN, STAT3, TNS1, CIITA, PANK1, NEU1, C1QTNF6, ERC1, SCFD2, ZFP28, PLA2G3, GPC1, CACNG8, GLG1, PTPRF, PNPLA3, GPR85, IFT43, COG5, CKS2, LMO2, CLIC2, PSAT1, LMF1, MT-CYB, GNB4, MYOF, PLEKHA6, SDCCAG8, RAB11FIP5, EPHA5, TIMM17A, IGF2BP3, PSMB9, FKBP10, PARP9, ID1, PLIN3, ST8SIA5, SHISA5, EIF4EBP2, DNAAF9, IDI1, APOL4, BBX, YJU2, IFI16, SFMBT2, EIF1, ERI3, SPTSSB, LEMD1, MT-CO2, NPC2, TBC1D19, HES6, PIK3R3, OSMR, IRAK4, RNF5, TNFRSF1A, FADS1, PDGFRA, PARP14, KLHL21, KCNE4, ATXN1, ID3, PTMS, MAGI2, SCAMP3, RPLP0, MT-CO3, TPT1, SLC25A3, PDE6D, NRG1, PRDX5, RAD51B, UBA52, BMERB1, AIG1, AMD1, SBNO2, CTSC, GLT8D1, PTPN13, INSIG1, CDC14B, CD99, CTSB, MT-CO1, ZNF232, TMEM260, BMPR1A, SAT1, SOX5, VWA1, ABCB1, CUX1, GSE1, FTH1, FDFT1, SETD5, CCDC102B, UBR1, ELOVL6, TECR, YBX1, IL33, SIL1, MPV17L2, HMGCS1, WASHC3, DBI, CETN2, TNIK, ATF6, NSDHL, CPM, ATP1B3, ASTN1, MAN2A1, ANXA6, C1R, HIVEP3, PGD, RNF213, A2M, ACAT2, SERPINE2, RAB33A, ZDHHC22, CSGALNACT1, SLC2A6, PRKAR1B, LGALS1, PABPC1, NIPSNAP1, GRB10, FDPS, BCAS3, MSMO1, SLC26A7, PAM, DLG1, IMP3, NOTCH3, PNP, CUTA, ONECUT2, DUSP14, SEMA6D, SBF2, NEFL, VGLL4, EXOC4, LOXL1, EHBP1, GRAMD4, OSBP2, NEUROG3, ADI1, CAPN5, ZNF584, ATP2B4, SCRN2, RMC1, THOC6, CYCS, SNCG, C2orf80, TBL1X, SIPA1L1, MT-ND3, RPL12, DUSP6, PGRMC1, TTI2, EMP1, RGCC, SQLE, MORN2, FBXO44, PCNX1, PCYT2, CYBC1, NFASC, MRTFA, SLC22A23, TMEM219, SCD, CRYL1, KIF16B, TP53INP2, FAM20C, STARD4, ADAM9, FOXJ3, QPCTL, SPAG7, WDR54, CD74, TSHZ2, RAB11FIP3, KLHDC8A, MPC1, BCAN, CEP112, MT-ND4L, STMN2, AGT, SC5D, PDE1C, S100A11, CSF1, MED31, MAP1LC3B, PPM1K, ZC3HAV1, MT-ND1, MRTFB, KIF1A, SAP18, UCP2

Column: mmc3.xlsx-DEGs_CM_vs_GBO-gene
Genes (255): DLL3, TNKS, SFPQ, GLG1, ZC3H13, ITGAE, NFAT5, VPS54, HMBOX1, DGKD, SAP18, MT-ATP8, FRMD5, SMARCC1, MRC2, PPP4R3A, CALM1, ZNF358, HLA-C, RPSA, TSHZ2, EIF3A, ENAH, NRTN, SRP14, MYEF2, CAPN2, AHCYL1, RIPOR2, YEATS2, SPTBN1, DLG1, RPL12, CFL1, SEMA3A, DNM3, IGFBP3, GGNBP2, MARK3, PCNA, CSNK1A1, PLOD3, SRSF11, EHBP1, USP47, KLHL20, MINDY2, NFASC, LZTS1, MAP1B, PCCA, BICD1, C1orf53, SMCO4, WLS, ASH1L, SETD5, SIRAL2, MAPK7, NSD3, GRM1, MT-ND4L, RAB35, RFLNB, KANSL1, LUC7L3, MT-ND6, PUM1, OSBP2, TLK1, SMAD1, GNAI1, ANKRD36C, PWWP3A, TAF1D, RABAC1, EXOC3, WASF2, RTN1, ZMIZ1, WSB1, NCOR1, OXR1, KIF5B, MT-ATP6, TOM1L2, SAFB, PTK2, MAP2K7, POLR2I, GTF2A2, KMT5B, ANKRD11, CREBBP, RLF, SBF2, DRAXIN, CUL4A, GRB10, COX6B1, MT-CO3, ITGA3, ANKRD36, PITPNC1, TPST1, NONO, MED13L, DDX5, SOBP, GALR1, ZKSCAN1, TRIO, SUMO2, CDH2, NCOA1, FTH1, GNAQ, GET3, PPIA, MT-ND2, RAB31, GPX4, MXRA7, DAD1, MTPN, DUSP6, NME3, DPF3, MTDH, MAP4, AGAP1, TTC19, FNBP4, APLP2, SDCCAG8, TPM2, CACNG8, ATP5MC3, PRKACB, DCBLD2, FYN, STAT3, RASSF8, TBC1D9B, PRKRIP1, TNRC6A, CELF1, MYO9A, HIVEP3, RGS17, SNRNP70, RTF1, PDZRN4, MT-ND4, PTMS, FLOT1, GGT7, TRIM44, CREB5, MT-CO2, TAP1, CHST15, CSRP2, PRDX3, KIF16B, POLR2J, TNRC6C, AGO4, MT-ND3, ATF4, MFAP4, TAOK1, ZC3HAV1, IFT38, RPS3A, STMN1, FKBP10, IGF2BP2, MAPK8IP3, TNFRSF14, ACADVL, HLA-A, MSL1, TEAD1, ZBTB20, ATXN2, ARHGAP21, LMNA, PCNX1, RNF130, DNAAF9, GAP43, HNRNPUL1, BEST1, CCL2, SEC11C, MT-CYB, DSTYK, TOMM70, BCAN, SBNO1, PTMA, KIF13A, TMEM106C, RPL7A, ADAM9, LAMB1, MSI2, TRIM56, ADD1, SPATS2, NPC2, DHTKD1, ADAMTS9, ATXN1, DDA1, SLC25A37, PIGL, C16orf96, ATP2B1, RBM26, SIK3, UBR1, MAMLD1, ANKRD36B, TRABD2A, CHCHD2, PHF14, CA12, COXFA4, ST8SIA5, GPR37L1, TTC17, YKT6, MT-CO1, BBX, OGA, BPTF, MT-ND1, CCNL2, A2M, IGF2BP3, SATB2, USP11, PCBD2, LMLN, TCF25, RPL41, SDSL, FHIT, IFNGR2, GOLIM4, RETREG1, CYCS, SENP6
